Paper: PMC4983107
Source: Rummagene, which extracts columns of genes from supplementary tables. Genes are given as human symbols even where the study used another organism, and not in the table's order.

Column: main.nxml--RBP
Caption: RNA and protein expression of RNA binding proteins of lncRNAs identified in this studyMockeIF4AIIIUPF1FUSU2AF65DGCR8hnRNPCFMRPTIAL1PTBLIN28BLIN28AIGF2BP1IGF2BP2IGF2BP3ZC3H7BTDP43HuRTIA1EWSR1SFRS1LIN28TAF15FXR2C22ORF28FUS-mutantCAPRIN1MOV10TNRC6C17ORF85PUM2ALKBH5QKIFXR1
Genes (26): ALKBH5 CAPRIN1 DGCR8 EIF4A3 EWSR1 FMR1 FUS FXR1 FXR2 IGF2BP1 IGF2BP2 IGF2BP3 LIN28A LIN28B MOV10 PTBP1 PUM2 QKI SRSF1 TAF15 TIA1 TIAL1 TNRC6A U2AF2 UPF1 ZC3H7B
